Paper: PMC11277067
Gene lists read by software from the paper's tables and supplementary files (Rummagene). Names were converted to human gene symbols, whatever the organism studied; row order is not kept.

Column: jcdd-11-00226.nxml-Table_6-Gene
Genes (5): DTX3L, DTX4, DVL2, DVL3, NOTCH1

Column: jcdd-11-00226.nxml-Table_7-Gene
Genes (6): DTX1, DTX3L, DTX4, DVL2, DVL3, NOTCH1
